Paper: PMC13812069 (part 2 of 8)
Source: Rummagene, which extracts columns of genes from supplementary tables. Genes are given as human symbols even where the study used another organism, and not in the table's order.

Column: 41467_2026_77781_MOESM4_ESM.xlsx-Macaque-Unnamed_1
Genes (1038): MKI67, CEP170B, FETUB, SEPTIN8, LRFN2, LTBP4, TRIM50, SLC6A3, CDC42EP4, CD19, MMEL1, HSD3B2, BHMT2, RELT, SLC36A3, SLC22A7, ZNF444, SNAPC2, VOPP1, NBL1, CD96, HAUS7, LIPJ, CYP27A1, ELAC2, SIGLEC1, TCEAL5, SLC35E1, RAMP2, GSTA4, ARMCX2, ZMYM3, TGFB1I1, SPATA19, CIB4, XAF1, GRP, GAB3, GARIN3, GLMP, CPLX3, KRI1, ASB6, SLC6A8, ACTA2, CNTN2, FAM181A, FREM3, PIK3R1, CST9L, WDR49, OLFML1, MICALL1, AMPH, KLC3, SAMD12, TGFBR3, PPM1K, FOXO6, SNAI2, SOCS1, RRAS, RAB34, MAP3K21, VASH2, TRIM25, EGFR, LHX9, CARMIL2, ASCL3, HMGCS2, H1-8, C21orf140, LDHB, CCDC102B, PIR, CILP, KCNC4, COL18A1, YBX2, DUSP21, ID4, TNNT3, TSTD1, LYZL6, CORO6, LIPI, LSR, RARRES2, RPL10, PRPS2, TMCO5A, FMO3, SRPRB, ABCA1, CLDN1, ITM2A, E2F1, ANHX, DKC1, IL2RA, MMP15, NDRG2, PDLIM3, DACT3, ZNF668, JCAD, VEGFC, BCL6, IZUMO1, LASP1, CPA5, SEZ6, SNCG, DSEL, LDAF1, CITED2, CDKN1C, NKX3-1, HNF1A, ANXA5, BEND4, IGF1, SLC22A14, ATP1B1, LRRK1, CSF1, CRYBB3, GASK1B, PIEZO1, EFEMP2, SLC22A17, ACSM1, SRXN1, ID2, HDC, DLK1, PGA4, RBP1, MFGE8, PLSCR4, CSPG4, COMTD1, TMBIM1, SLC22A6, HES6, TEC, EXOC3L1, S100A16, CHIA, GRB14, PNKD, ENPP2, S100A4, ADAMTS1, LRRC75B, PSEN2, CCDC28A, KIF12, PLAC8L1, CCDC183, KIAA1210, NME8, OVCH1, INHA, SUN5, ANKRD30BL, ACTL8, KEL, DHH, TRIM22, DCN, VASN, CCDC80, ASB2, ITIH1, HK2, COL15A1, PAX2, TNS2, SLC16A12, SELENOM, WIPF3, CXCL5, TUBA8, HRAS, PGAP6, LARGE2, IKBKG, SAT2, SERPINH1, CD36, CPED1, COL6A3, CLSTN3, SLC10A6, LAMA4, TF, PPEF2, CFAP157, SLC22A8, LRRIQ4, TUBA4A, RXFP2, NEU3, SYT16, SGIP1, MLPH, TNC, MLXIPL, SYNGR3, RBM41, ARHGAP11A, MS4A6E, SCAND3, NUTM1, TWF2, VEGFB, SCAMP5, TSPAN32, LYZL4, ISYNA1, CCDC63, TMEM273, C1GALT1C1, ACP7, NSG1, CASP12, TMEM51, INTS6L, FCRL4, AREG, OGDHL, APPL2, FBLL1, SLC52A3, TAGLN2, MRGPRF, ZFHX2, ZBTB32, GUCY1A2, SLC43A3, PLG, ELL2, HPCA, GPR85, ISLR, CTXN2, AARD, IGF2, VWDE, AEBP1, NDST1, IL22, TMPRSS3, IGSF8, LMTK1, SFRP4, OSR1, PGRMC1, STAB1, GLIPR1L2, PMP22, GABBR1, PRSS22, ZC3H10, MMD, DDAH2, RPE65, KDM4D, TAF11, CD81, GPR37, ITGB8, RAB15, P3H1, CCNG2, FASN, NR0B1, CTSH, SH3TC1, PDK4, RHBDL1, ARHGEF40, CD14, TMT1A, RGSL1, RSAD1, PDGFRB, TMEM270, NT5E, CIMAP1A, RFC3, EPS8, GPR19, NKD2, VIM, HYAL3, PTGR3, DEPDC1, DHRS2, LCP1, ENPP3, KLF10, ABCB11, IRAG1, TYRO3, ADAM2, TSC22D4, TMEM145, ZNF280B, APBB1, TRIM69, C20orf173, COL1A2, FAM217A, TXNIP, GPRASP1, HOXD8, PKD2L1, SLCO1A2, SYT7, CELA3B, TNFRSF1A, DGKE, ABCC3, PLAC9, SPRY1, PI16, SPATA9, NPR3, MAPK3, G0S2, LCN9, PCDH10, WNK2, CAV1, ADM, LAGE3, MPST, NOSTRIN, TRAF7, FFAR4, LRRC45, PAPSS1, APOL2, ELK1, EBF1, BOC, PLEKHS1, SPATC1, FAP, DCST1, CDCA3, GPRASP2, PHOSPHO1, PAH, GPAM, FNDC8, EPB42, PFKFB2, G6PD, FNDC4, TPP1, CD82, MBNL3, MAGEB1, EAF1, POU2AF2, ADAM33, KCNQ2, TEX26, HLF, RIPOR1, MAPRE3, ABCA6, CYTIP, CDCA8, SEC16B, CEMIP2, FAM13C, SLC7A2, TSHZ1, GALK1, SHANK3, SLC5A4, FBXO39, MFAP5, PGR, ZP2, PNMA5, COL11A2, KNG1, FDXR, ZNF184, MAGED2, ZNF133, TSPYL2, KLHL42, AOX1, IGHMBP2, SMC6, TSPAN4, TEX36, ALDH1L1, CHST15, CPT1C, ASB15, NEIL1, BEX1, IFI44, ITPRID2, MAGED1, KIF21A, GADD45G, IQCF3, OSBPL5, SDC3, EFNB1, TSPAN1, CYB561A3, PNLDC1, IQCF6, ABCC12, CASP4, CAMSAP3, SLC6A2, NIBAN3, HIC1, CCN2, CSN1S1, KDM5D, BTBD16, CD44, MGAT4D, OSR2, ESRRA, SOFU1, MROH2A, AGTR1, LMCD1, ACE2, DDX11, KCNK4, HTRA3, GABRE, CST8, PLSCR2, CDKN2AIP, PROK2, TMEM176B, ARHGAP45, IGFBP7, PLTP, CNN1, SLC39A4, BMPR1B, TMEM132E, SLC25A29, PRELP, C1S, PKDCC, SLC4A2, HSPB6, AGRN, ANGPTL4, DCST2, UNC119, ATP6V1E2, P2RX3, DOK4, ATP1A2, SLC19A2, OTUB2, FHIP1A, CYLC2, CCL28, SLC31A2, CRISPLD1, GRIN3B, KCNK13, SLC12A5, ADGRE2, TRIM17, TMEM26, PLP2, NLRP6, UACA, SSTR3, GSDMD, TTC22, SPMIP5, TMSB4X, SERPINE2, BCL9L, BMP1, PLXND1, KIF18A, MLLT11, JAG1, ANKUB1, NXF3, LMNTD2, MAP3K6, GCNA, CXCL12, ADIG, TEX52, PSD4, MAB21L3, FCAMR, SLC38A11, ST6GALNAC2, TNFSF12, GLB1L3, CNGA4, ANKRD13D, GAS6, SMIM1, CIMAP2, IRF1, PWWP3B, CPA4, GFRA2, PGGHG, COL4A2, PRSS58, CXCR1, TTC34, SEMA6C, TP53TG5, LRIG3, IFI35, CLCN5, LZTS1, TM4SF4, DAB2, DAAM2, LIPG, TES, UCHL1, CITED1, TCEAL1, FAM133A, STX7, CD83, DPYS, CDC42BPG, TRH, CTSA, NPPA, GATM, ARMCX3, CALN1, GGCT, PLEKHH1, CDC20B, SLCO4C1, DPT, SLAIN1, LRP3, BCAM, CNRIP1, IGSF1, ID3, KRT222, FATE1, HSF4, NETO1, GRK7, MAP3K8, ADGRG1, IGSF10, SLC14A2, CFH, CCIN, MCF2, ATOSB, TCAF1, MAMLD1, IL9R, THOP1, NPTXR, PPP1R9B, PLXNA1, KLHDC8A, TSLIG3A, TNS1, GOT1L1, SMOC2, CCDC88B, ACTRT3, MAF, HSD17B7, TEX51, CLCN2, NCDN, CCDC28B, CARTPT, IDH1, BRCC3, VSIG1, EME1, MYO15A, TRIML1, LRATD1, CGN, ESYT3, HEBP2, BRSK2, CFAP161, IL20RB, MRO, TRPV5, AP1S2, PDLIM4, HPRT1, WSCD1, FEZ2, FUOM, CHI3L1, PLXNB1, RUBCNL, SIRT4, BRWD3, SLC6A18, SHC1, DKK3, LEF1, CHTF18, SH3TC2, ZFP36L1, LRP10, PHGDH, NDRG4, HSD11B2, UBE2D1, KCNH2, SFRP1, TRIM42, TESPA1, CELF3, FBLN5, BICDL2, PRAME, S100A6, GRAMD1A, LSP1, BDH2, MAFG, DEFB123, ZFP36, TWIST2, LRTM3, ECM1, SFRP2, OAF, LVRN, TSPAN8, MAT1A, CARD10, PKMYT1, KLF8, RDH10, LGI1, PTP4A3, CAMTA1, ACSM5, CDK16, FLNA, REEP6, SLC19A3, SERPINF1, HSPA12B, KCNT2, VWA5B1, FGF9, CNGA1, ANKRD60, ADAMTSL4, ART5, SLC27A3, KASH5, MIEF2, PIDD1, YPEL3, OTOG, MMP19, TAB3, DHRS9, PRSS56, TESMIN, COL5A3, TNFAIP2, CALY, GPRC5B, OPRL1, ZNF543, AR, ESPL1, GPX3, RGMA, SLC25A4, SLC6A20, SPEM1, PROX1, DHRS7, HK3, TRPS1, MPIG6B, HYAL1, NPC1L1, TTLL8, EHD3, GCC1, CALCB, ARMC5, SVIL, PLPP3, CD74, VTN, GBX2, PNP, MMP9, NOXO1, NRP1, SPDYE4, CD177, ZNF474, MME, CELSR3, RBM38, CCDC185, PAX3, HES4, TNFRSF6B, CAPN12, MYL10, PTCH1, C1QTNF2, TMEM95, CTNS, ARMH4, IGFBP5, DDR2, CCN5, ADH6, GABRR3, PCBP4, SEPTIN5, PLCD1, GDF10, PABIR2, RCSD1, ARHGAP4, TMEM114, SERPINA5, COL6A2, LPAR3, CRYBA4, RNASEH2A, PTCHD3, AKR1B10, KIF21B, CCDC197, PIK3R6, LHB, SSUH2, PPFIA4, ABLIM3, WNT8A, SPHK1, E2F2, EFS, CLEC12B, KLF3, PARP9, TTLL2, PALMD, STRC, PCDH18, F2RL2, PDLIM2, PNMA3, SPOCK2, ATP8B3, FOS, IGFBP3, ATP10D, PPP2R2C, CHPF, REEP1, ST3GAL6, PLEKHF1, CUEDC1, CLEC6A, SERPING1, GLI1, KCNJ1, TRIB2, AKR1C2, C1RL, GATA5, SLC9C2, TSHZ2, RBBP7, PAPLN, PYCR1, TMEM229B, LRRC72, CDC42SE1, DSG2, CYP26B1, PGAM5, HMGA1, SLC40A1, P4HA3, IL4R, PXDC1, GCKR, MSN, TUBB3, NRK, LSM10, RAB17, CCDC159, ADAM11, MFSD2A, SLC9C1, CYP1B1, LRRK2, ZBED8, MROH9, CD37, LPAR2, MMP14, HDAC11, EGFL7, NR2F2, FGF10, ADAD2, BANF2, CDC34, RTKN, OCRL, CCN1, SLC2A4RG, PGC, CLEC18A, YPEL4, COL1A1, CLCA4, CNOT12, MEIS1, MYH7B, ANXA2, MAP1B, MAPK8IP1, TSSK4, WT1, ECRG4, TPM2, DES, THNSL1, TRIM11, ASB8, ISLR2, CBX6, FZD4, SELENBP1, AIRE, EIF2AK2, RNASE4, ATXN7L3, KLK3, CCK, TRPV4, GSN, JAG2, MFAP4, UNC45B, NPHS1, ABTB1, CD34, WDR86, ABHD4, COL9A2, DCAF12L2, CFAP96, GFUS, SSH3, HORMAD1, PLAAT5, CDC42EP1, HIVEP3, MGP, TBR1, LOXL1, RGS14, PLCD3, GEN1, ZYX, TRIP13, FAM241B, FCRL2, MOCS3, SLC25A41, EPPIN, PLSCR3, MYH11, CIMAP1B, LGALS3BP, CFAP126, SPEM2, ACTL6B, ACTMAP, C4BPB, UBA1, CTCFL, GJA1, CATSPER4, IFFO1, PRRT2, SRPX, GHDC, RHCG, TRAF4, CALHM2, GUCY2D, PLP1, HELZ2, MYC, DAPK3, MAP2, PJA1, TOX2, TTYH2, C16orf95, NKX6-1, TEX13A, ANGPTL6, CSNK1E, LYSMD2, RASSF8, TXLNB, LTBP3, NT5DC2, DTL, ALLC, ADAM20, RECQL4, GSTP1, TTLL10, SPMAP1, ROBO3, SLC35B2, SLC4A5, TFR2, KHNYN, FSCN3, PIF1, PXMP2, LURAP1L, PSME1, MID1IP1, H2BC5, HOPX, SPMIP2, FKBP9, RND3, CCDC38, QPCT, TRIP10, MAP1A, LMNTD1, BST2, ZNF711, EMP3, TMEM63A, HSP90AB1, KLK4, NR4A2, ATG16L2, YOD1, TBC1D21, REC8, TBX1, KRTDAP, NUDT11, HYOU1, ALDH1A3, MIDN, PYROXD2, TROAP, KLF17, TRIM46, TNFRSF14, CFD, RGS17, DPYSL3, FEZF1, GARIN2, ZNF574, RBM24, GAMT, ZIC5, ANXA1, NPTX1, SCN9A, PLEKHA6, ADGRD2, CRYBA1, SLC41A1, TFAP2B, FHL2, CHODL, SBDS, TGM1, MXRA8, SLC22A3, GARIN6, DMGDH, TM7SF2, GUCA1A, FUCA2, CELA2B, SATB1, ERRFI1, VCAN, ZBTB47, ANKEF1, C8G, COL6A1, ARHGEF25, TNFRSF12A, IKZF1, SLC22A16, LRR1

Column: 41467_2026_77781_MOESM5_ESM.xlsx-M1_Annotation-MyList; 41467_2026_77781_MOESM5_ESM.xlsx-M1_Annotation-Gene_Symbol
Genes (593): TBC1D5, RBM6, CASK, ATP13A3, GALNT17, ZSWIM8, RBM46, CAMK1D, ARCN1, LCORL, SLC39A9, SMC2, PRMT3, DRC8, TTC23, ANO10, FANCA, PDHX, CRY1, CSNK2A1, COMMD2, CACNA1B, EIF3G, NBEAL1, HNRNPA3, WIPF2, SPIDR, CSDE1, UBXN2B, RFC3, PSMD8, ALG8, AP4M1, RBL1, SHANK2, TSC2, ARFGEF2, DIP2A, UQCRH, BICD1, RYR1, UBR3, TRIO, PPP4R3B, EHMT1, MTA3, UBA2, SRSF10, RNF19A, DRAP1, PATJ, NFIA, S100PBP, PRDX5, MB21D2, EIF4B, PTGES3, CCNC, SLC25A21, CNNM2, TJP1, RUFY1, ZMYND8, PCDH9, PIBF1, FOXO1, SCAMP1, SLIT2, KAZN, RIPOR3, PHACTR4, ATG10, PPP1R42, FNIP2, IFT88, MBTPS1, PLD1, FRS2, DAZAP2, SGSM3, CORO1C, CUL4A, FLYWCH2, PCNX2, KLHL23, PAK2, TTC17, PPP3CA, PDLIM5, MBNL1, FAM193B, TANGO6, ADGRB3, ELAVL1, HNRNPH1, MEAF6, MARK4, STYXL1, SUZ12, PARG, FOXP1, BRF1, NKTR, ECT2L, VPS35, IMMP2L, RABGAP1L, CMTM8, GDA, FLT1, CBL, ZC3H11A, RRP12, NDUFAF2, TANC2, HSP90B1, CHRNA7, NEMF, HELZ, NCOA1, ZSWIM5, TRAF2, MCC, UIMC1, MAP2K1, ORC6, GPATCH8, OTUD7A, ME2, RRM1, LSM7, BMPR1A, CASD1, RARS1, SESTD1, ZNHIT6, CAMSAP1, PTK2, NRF1, ANAPC10, HERC2, FAM169A, UNC79, MARK1, NOC2L, RAPGEF1, MAPK9, MTMR14, ZBTB11, PHYKPL, CAPN7, PRIM1, CSAD, RBM39, PIK3CD, CWF19L1, PRKCA, UROS, ABL2, POLR2A, NUDC, DIXDC1, SH3D19, MPDZ, DNAH2, ATP8B1, KIF13A, CTNNA1, CLSTN1, ATP6V0A1, SYNE2, NGDN, TSPAN5, CLNS1A, SEPTIN2, PRKCI, AAK1, SMARCC1, SYNE1, INTS8, PPM1L, MYO1B, POLR1A, MAP7D2, HLCS, ROBO1, SH3RF1, USP33, OLFM2, ETFDH, APBB2, FAM13A, TACC1, LHFPL3, NAE1, GDAP1, FNBP1, LARS2, PKN1, CTTN, PCLO, KLHL8, WNK3, DPP6, ANP32B, SOS2, SEC11A, OSBPL8, RSBN1L, WDR45B, DDX24, PCNT, MAJIN, MTR, KHDRBS1, ARPC1A, MYO1F, EPM2A, TRIM28, MTHFD1L, SNX8, BCAS3, GCNT2, SMOC2, SEMA3A, PRKD3, THAP7, GMDS, PCSK5, NR6A1, FGF13, PSMD5, SPG11, STAU1, SMYD4, TAF1, HS6ST2, AKAP6, DENND4A, ZFP64, CANX, SHPRH, UNC5D, LZIC, INSR, NR2C1, EXOSC10, METTL15, FNDC3A, VRK1, PLCG2, BCCIP, UBE2E1, CIAO2B, FBF1, NEK4, EDARADD, CCDC13, REPS1, TRAPPC10, DENND5A, PKN2, MPZL1, ATXN7, CYP20A1, BAG4, MGA, MAP4K5, NCAM2, NSD1, TPX2, RNF2, MED4, RNF213, ASZ1, DOCK4, ARHGAP32, ATG4B, CDKAL1, KDM6A, MAX, EIF5, SIN3A, HOOK2, ADAM10, RHOT2, ATAD2B, P3H2, CARD11, AUP1, ECE1, EPN2, CPSF6, RAD50, SNW1, RUNX1, ROCK2, GPC3, PICALM, PAK1, FAM171A1, BMX, TRAPPC9, RAB11A, ACAD10, PRPF8, TMTC2, PDCD4, WDR35, NFRKB, ELP2, RPL10A, LRPAP1, ADGRL3, FTH1, ERG, NLK, SCAI, RAPH1, TGFB1, PPP4R3A, NCOA3, TUBGCP5, MYO3A, CARMIL1, BACE1, ANKRD11, NME9, BICDL1, RGS12, HDLBP, MYO1D, TM2D3, PSMA3, XPO1, UBE4A, TRNT1, GALK2, ORC5, TIAM1, RAF1, MRFAP1, RPS28, CFDP1, DEPTOR, TET1, COPG2, SMG6, CALN1, XYLT1, ZRANB3, RBPJ, ASH2L, NAA16, ODR4, SF3B2, SPAST, MACF1, CERS4, CFAP61, FBXO42, GABPB2, VTA1, SLC35F3, WWC1, HECW2, DTWD2, DOCK6, FOXK2, ABHD3, ERI2, CCDC83, FAM120C, RTF1, ARNT, DOCK1, SELENOI, CFAP221, RPS24, DNMBP, HNRNPK, APBA2, VPS8, MPHOSPH8, FRMD4B, PRTG, TBC1D2B, LEF1, MEF2A, LAMC1, CHCHD6, WAC, TMEM87A, ZFYVE9, SKA2, TCF12, CTNNAL1, TEX14, PDSS2, THOC2, ABCC4, SOS1, BIRC2, TMEM117, RABEP1, AK5, SENP7, REV3L, PUM3, CDK14, PHTF2, IFT38, GLG1, AFF3, MATN2, COG5, SRSF4, MAP4K3, UGP2, PARD3, PHACTR2, DCP2, BCLAF1, MRNIP, SLC38A10, ITGB3BP, USP31, RBBP4, MROH1, SMYD3, RPS6KC1, CLYBL, PPP3CB, SGCG, BMPR1B, LRPPRC, HORMAD2, DIAPH2, COL4A3, SHISA5, PSAP, WDR54, POLA2, DMD, PROSER2, PAFAH1B1, GANC, CDH12, GNB1, PTPRO, SETDB2, FBXO28, DPP10, GABRA3, GTSE1, TRPC4AP, TSG101, SMS, BMPR2, TTLL5, HSP90AB1, GTF2IRD1, SFR1, MRPL13, MAP4K4, CDK5RAP3, LRRC28, PDZRN3, NFATC3, SKP1, PPEF1, NF1, ADCY2, GREB1L, GALNS, ROR2, NRG4, SH3KBP1, CHD4, TOM1L1, TERF2IP, MECP2, POLA1, PLEKHA7, BRAF, P4HB, UBE3C, NUP54, PLXDC2, SLC25A43, ATP5F1A, GBX1, GSK3B, CUX1, NT5C, GBF1, DNA2, DOK6, CENPH, KIF2A, UBE2E2, GABRG3, TEX11, ARID1B, ZMYM4, ANKFY1, NPRL3, CCT8, PARD3B, RNF130, ABCC1, PIK3CB, ARL8B, ABR, CENPT, ZSWIM7, EPB41L4B, HMGXB4, PRDM5, RIMS2, ZBTB46, DOCK3, DENND2B, ITSN2, POLE, RC3H2, CAPZA2, R3HDM2, XPO4, ESR2, PTCD3, GAS7, POLR2E, ACADVL, CHD9, MALRD1, THSD7B, GTF2A1, AUH, IPO9, SDHA, PRPF31, PNPT1, GLE1, CLK1, TANGO2, PDS5A, AGMO, ILKAP, NR3C1, RAC1, OCIAD1, YAF2, PEX10, BNC2, DICER1, B3GALNT2, CADM2, VCP, CHRM3, U2SURP, NUDT21, PDS5B, DNAJB6, TRIP11, NDUFV1, RGS7, PPP2R5E, DOCK7, CDKL2, PCGF5, SLC25A13, OPTN, ABI2, UNC13B, ZC3H13, STRADB, SPAG8, FANCI, SLC26A5, BRCA2, PIAS2, SYN2, ZCCHC2, PAWR, SDF4, AP3D1, ATXN1, WWOX, ZCCHC7, MAP3K20, MALT1, CFAP52

Column: 41467_2026_77781_MOESM5_ESM.xlsx-M2_Annotation-MyList; 41467_2026_77781_MOESM5_ESM.xlsx-M2_Annotation-Gene_Symbol
Genes (63): KPNA6, LAMA2, NBR1, GSS, M1AP, IL1RAPL2, FRY, RIPOR2, FBXO9, DACH2, KIF3B, ALMS1, COL14A1, RNF4, TRPC5, TACC2, IGF2BP3, ITGBL1, MCTP1, TESK2, TMEM9, PTPRD, TMC1, SDK2, C2CD3, OCA2, TM9SF2, VAV2, SYT1, SPOCK3, USP9Y, PLEKHG1, CPA6, HECW1, FRMPD4, RP1, DOCK10, SORD, PXK, POU6F2, DGKB, ASAP3, F8, EPB41L1, NGEF, PLCB1, SORCS1, IQGAP1, NRG1, SNTB1, PCSK2, SLC2A9, RFC1, RBM47, FBXL13, PDK3, OPHN1, NUP188, SGCD, MAGI2, ADGRV1, NTM, PPM1D

Column: 41467_2026_77781_MOESM5_ESM.xlsx-M3_Annotation-MyList; 41467_2026_77781_MOESM5_ESM.xlsx-M3_Annotation-Gene_Symbol
Genes (228): PCCA, CELF4, NUP160, ACTR1A, FYB1, ACTB, GFRA2, MAT2A, NAT9, DENND2A, CDIP1, ARHGAP23, NEMP1, DCLK1, CPQ, PLA2G6, CEP95, MAP3K14, CHCHD3, ACSS2, SGIP1, FRMD8, ACTN4, STOX2, RCC1, ATL3, RABGAP1, CKAP5, USP44, YME1L1, GIT1, CCDC6, ABCG2, TEX101, GID4, GTPBP2, TCP1, UBE2I, FNDC8, CRIP2, TENM1, ACER1, CDH6, DUSP16, AKAP12, NLRC4, FGF14, TBC1D20, CRYBG1, CCNI, ECHDC1, CNOT3, TUBGCP4, PLEKHH2, NRG3, TRIM41, LYPD4, PDAP1, ERMARD, CNGB3, SCFD1, PDIA6, HIPK2, WWP2, CD320, AAMP, RPAP2, LPCAT3, RP9, PKIB, SH2B3, SLC3A2, ARIH1, RHBDD1, CAB39L, RFC2, ARHGAP42, PARN, UBE2G2, PDPK1, ZNRF4, TTC14, DSCAML1, PRICKLE2, PIK3IP1, COL20A1, MTMR12, PPM1K, HIP1, MPRIP, PSMC3, SUMO1, TMX4, LITAF, DENND6A, ALDH1A1, AZIN1, DNAJC17, OSTM1, NDEL1, STRBP, CTNNA3, ANKRD44, BBS9, PHRF1, NQO2, NIM1K, GRIN2B, LRCH1, KEAP1, MAPK1, SLC25A27, ATP9B, PCYT1A, CYP17A1, DCAF12, RBM28, CCDC92, EAF2, MORN4, KLC2, PEX5L, WNT3, GAN, CTSL, YEATS4, RNASEH2A, USP30, SAYSD1, CTDSPL2, QRICH1, SIN3B, POLR1B, GPC5, SMIM13, ST7, ITM2B, ANO6, LEO1, PPARA, UBE2K, RANBP10, BACH2, PREX1, EML1, CATSPERB, KCNB2, NAA40, MAP1B, CNTN1, UBN2, UBAP2L, RSF1, ACTN1, ARFGAP3, PKD1L3, SERINC3, ZDBF2, USP2, ABHD5, STK31, SPHKAP, NCKAP5L, EML4, BRPF3, ACSL1, TVP23B, SDC2, MTBP, COL27A1, CCDC138, SLTM, RASSF1, KCNQ1, CHL1, TBC1D31, PTTG1IP, ZNHIT1, GOLGA7, TMEFF1, RTN4IP1, ELL2, IFT122, RGS20, WDTC1, FHIT, INPP4A, DYNC1H1, LETM2, SLC25A25, SCARB1, ADAM22, PLD3, ARF5, TMEM161B, IQCB1, TOMM22, PPP1R10, PTPN9, MAPT, MARCHF1, FAM220A, SGMS1, PDCD10, FGFR2, SLC33A1, SLC7A11, NUP43, PLXNA2, TCP11, TULP4, WASF2, L3MBTL1, SUCLG1, TASP1, COPZ1, PRCP, CUL1, BICC1, IQSEC1, CFTR, PEX2, SHCBP1, ECSIT, MASTL, HMGA2, GDPD1, NTAN1

Column: 41467_2026_77781_MOESM5_ESM.xlsx-M4_Annotation-MyList; 41467_2026_77781_MOESM5_ESM.xlsx-M4_Annotation-Gene_Symbol
Genes (178): HERC6, DTX2, CACNG3, PDSS1, CHN1, MLIP, GPNMB, SLC12A1, ADAMTS7, MNAT1, RPS6KA2, NPEPPS, ABCA12, DBT, ADGRF3, HARS1, TTLL6, GLIPR1L1, MRC1, CSPP1, NR4A1, UNC13C, STAC, CLMP, SCP2, SCG5, FGF7, LUC7L2, UVRAG, WARS2, GLCCI1, PDGFRA, NXPH2, STRIP1, GEN1, PI4K2A, TOGARAM1, TMEM132C, ACBD5, TLE2, PRRG1, SEMA5A, SLC9A2, HROB, PCNP, ERC2, FLT3, GASK1A, BRSK1, LCMT1, MTRF1, ADAMTS2, NT5M, GLRA1, NPTXR, TAS1R1, ACACB, MBD3, FAH, TMEM64, ZMYND12, CORIN, CORO7, NIBAN1, FOXN3, IST1, TMEM192, U2AF1, GLUD1, COX15, CDK5RAP2, EFCAB11, TIMM23, DRC3, AGMAT, RPS6KB1, ABLIM2, XXYLT1, SNED1, SLC27A4, NCKAP5, UBQLN1, CD96, IL12RB2, QPCTL, SCFD2, EIF2B5, RABL6, SVEP1, CCND3, DPY19L4, GPR156, SUGCT, LDAH, STRADA, ANKRD55, PRKD2, RBMS3, HSD17B12, MYPN, BCR, ITGA8, GPR160, ADAMTS3, DNER, MICU1, MYO1E, KLC1, AVL9, CD163, SBNO2, CCDC157, MFSD8, PROSER3, ANO3, SLC35D4, SLC10A7, SLC9A8, GARNL3, QTRT2, SYT14, COL19A1, USO1, SEPTIN6, ADGRL4, PIGG, RABEP2, CRISP3, SHC3, PCSK6, TSEN54, CALD1, DYNC1I1, DGKI, RBFOX1, VPS4A, ARHGAP6, JAKMIP2, SULT1C2, MYO16, SLC2A13, OTUD6B, COL5A2, VIT, GABRB1, CABLES1, RIT2, GRIK2, SLC4A4, LRMDA, PPFIA2, CDH9, GRM7, FBXO46, ZC3H7B, INTS2, DCBLD2, ALPK1, FNTB, IFT140, SPRED1, RIN2, GPC6, TMEM132B, TRAPPC13, CCBE1, PPM1H, CDH4, CCL25, PCOLCE2, GRIN3A, ABCC2, DAG1, DNAJC11, RYR2, EIPR1, TMEM219, PFKM

Column: 41467_2026_77781_MOESM5_ESM.xlsx-M5_Annotation-MyList; 41467_2026_77781_MOESM5_ESM.xlsx-M5_Annotation-Gene_Symbol
Genes (261): PEAK1, MTMR9, DHX34, TENT2, SMARCAD1, KCTD3, NSMCE2, TANK, CIC, WNK1, NFAT5, VPS54, MCU, SLF1, ANGPTL1, USP6NL, EPB41L5, EIF2B3, TGS1, PMM2, ATXN2, SAFB2, CLTC, ABCD3, SEC24B, SAFB, XRCC5, INVS, RAB3GAP2, SMARCA4, ZCWPW1, PTAR1, NELFCD, DPH6, RANBP9, SIK3, CCDC93, SETD5, GRIK5, HECTD1, LRP6, STK38, GLMN, ICE1, RICTOR, CPSF1, TDRD9, NCOR1, DLG1, MIS18BP1, RIC8B, PPIP5K1, TASOR, RHOA, WDR70, SLC25A32, CEPT1, FANCD2, MKLN1, MINDY3, FCHO2, STX12, NR2C2, ORC2, TMCC1, PHIP, TEX10, EMC2, TCERG1, SETD2, ZYG11B, REST, MYO5A, YTHDC2, PPP2R2A, YTHDF2, STAG1, MAPDA, GDPD4, SFSWAP, POLQ, TOP2B, AK9, HEATR5A, UBE3D, UBAP1, FBXO11, ORC4, MDM4, CELF1, MYO9A, EZH1, AFDN, KIF20B, RAD9B, ZFR, DPY19L3, APPL2, LUC7L, MAP3K4, BRDT, LIN9, SP3, UBA6, ATPSCKMT, PARL, SMAD2, CCDC73, CAND1, MTREX, PHF14, SLC30A6, CUL5, UACA, NUP37, NPC1, DMXL2, SPPL3, DNM1L, HOOK3, PHC3, PIGN, TSTD2, DGKD, ELMOD3, MCM3AP, YARS1, MAP3K2, MTOR, DHX15, PTPRA, HIF1A, ECPAS, ETFA, MACROD2, ZDHHC21, FBXW11, DDX43, ARMC8, PSPC1, NEO1, DDX46, NETO2, SCAF4, TRPM7, HEATR1, PIGL, PIK3CA, TDRD12, ROCK1, AKT3, NDUFS1, VPS41, RARS2, ATXN10, PIKFYVE, TPR, DSN1, RIF1, GRB2, NUMB, METAP1D, ZGRF1, RAB3GAP1, RCOR3, ARHGAP35, SCML2, LYST, IBTK, ASH1L, ESCO1, TNKS2, RAB18, ATRNL1, EPS15, SP4, KMT2E, SETDB1, AHCYL2, ALDH1A2, USP40, RNF216, PPP2R3A, BIRC6, MTX2, PDE3B, EP400, ARHGEF11, ACAP2, TMEM41B, TOPAZ1, PIK3R4, RALGAPB, TNRC6A, NSFL1C, STK4, PCID2, SIMC1, PITPNB, RAB10, BCL2L13, BRD7, APC, WDR11, JMJD1C, G3BP1, NCKAP1, FARSB, RECK, DNAJC1, ATAD5, SEC24A, HP1BP3, XPC, POLR3B, GALNT11, PIWIL2, NSUN7, UBE2E3, ACBD6, KPNB1, INTS4, POLN, USP24, PUM2, NAA35, RBBP8, BPTF, BUB1, HFM1, RFWD3, FAF1, MTMR10, POGZ, KDM7A, KDM2A, DMXL1, KIF3A, PRMT2, FOXJ3, LUC7L3, MAP2K4, TAF15, MAP3K3, CLSPN, SFPQ, CD2AP, ADAR, POLR2B, IDE, CLASP2, TNPO3, EZH2, BAZ1B, DYRK1A, AEBP2, TAF3, FBXW7, UBR1, DHX29, ATL2

Column: 41467_2026_77781_MOESM5_ESM.xlsx-M6_Annotation-MyList; 41467_2026_77781_MOESM5_ESM.xlsx-M6_Annotation-Gene_Symbol
Genes (248): LRWD1, MRPL47, RANBP1, HSF1, MAPK8IP3, UBXN1, PSMG1, DUSP15, TBPL1, ELOC, TXNL4A, RPL30, CCT6B, ELOB, CUL3, IFTAP, MKKS, PRKRA, TMED4, MYL6B, ACTR6, SERBP1, PIH1D2, CRLF3, P4HA3, PSMA4, GMNN, MRPL41, CIB1, MRPL39, UFL1, LSM4, MBNL3, PLEKHJ1, PLEKHB2, ODC1, CENPW, TEX30, DECR1, COX17, ACD, NME5, MRPL42, MIPOL1, NHP2, PBK, SHARPIN, CLTA, DBI, PDE5A, FKBP8, SGPL1, DERL3, ADAD1, GADD45GIP1, BCAR3, CWC25, EIF3F, THOC7, TPST1, RETREG2, CCDC66, ATP5IF1, WASF1, IFT20, MMADHC, LACTB2, UBB, SLC35A3, HINT1, KIF9, NDUFS7, MYDGF, TCEA2, SURF2, RUBCNL, TUBE1, MRPL52, ARL4A, UBE2J2, ANTKMT, RPS27L, SLC35E4, PKIG, SKIL, SUMF1, DMGDH, MRPL51, EEF2, SRP14, SHE, TMA16, PLAAT1, PTRH1, MTIF3, RNF7, ALKBH7, PPP1R7, CDR2, TYMS, CWC15, NOSIP, PABPC1, GRB14, PRKAR1A, TFB1M, ERH, MED21, NUDT1, SAP18, UAP1, H2AJ, RAB8B, NDUFB9, RNF114, CNIH3, ATG4D, RTRAF, SEC22C, SMC6, KLHL28, EIF5A2, TRAPPC12, MARCHF7, COX5A, DNAL1, PPIE, SAR1B, STMP1, NDUFS6, DYNLRB2, PFN4, PLAAT3, TDRD6, OBSL1, CMTR2, NOL7, PSMC5, GLOD4, DNAAF2, SRRT, ARL5B, RPA3, HNF4G, ARPC5L, HSBP1, CCDC110, RAD17, FAM168A, ZPBP2, MSH6, ZDHHC1, NAA11, FBXW5, CDH18, KTN1, CETN1, FBXL14, THUMPD3, LYL1, RNF111, COCH, HDDC2, LAMTOR4, SQSTM1, GPR137, ACSS3, RLF, SNU13, AAMDC, MRRF, HAX1, SYCE1L, DYRK3, TBC1D15, GTF2A2, SRSF9, DERL2, YBX3, MRPL36, PAPOLA, JPT1, ZC3H15, PHLDB3, CTSF, TADA3, NELFE, PFDN5, IFT22, CCT2, CCDC181, TIAM2, LMLN, DONSON, SHCBP1L, LDLRAD2, RUVBL2, RGMA, NDUFAF7, SKAP2, RNF6, EPM2AIP1, MFF, EDC3, MARVELD2, SELENOM, TUFM, ERI1, LRR1, RCN1, RPL15, YPEL5, OARD1, AIMP2, NLRC3, HES6, RBM8A, PHF20, PCBP1, TRIM13, GSPT1, ACADM, TRAPPC3, ESRRG, UBE2N, RPS7, YBEY, DHX16, APOBEC2, EXTL3, KLHDC9, REXO2, CARNMT1, POLK, AMMECR1, PSMD4, MRPL28, ZC3H14, UPF3A, TMEM183A, RPS27A, A3GALT2, BACH1, GCA, FAAP20, TMEM220, FBXL2, NAP1L1

Column: 41467_2026_77781_MOESM5_ESM.xlsx-M7_Annotation-MyList; 41467_2026_77781_MOESM5_ESM.xlsx-M7_Annotation-Gene_Symbol
Genes (316): NUDT9, TAFA1, CROT, PFKP, CDH13, DGKA, STKLD1, PDGFD, AGTRAP, BOP1, ADAM18, SPAG17, B3GLCT, CDK15, SOX5, TMEM178B, SCEL, SEC23IP, MED1, RALYL, RGS7BP, NCOA2, SPECC1L, MROH2B, ANGPTL2, BOLL, MVK, FUBP1, NDUFAF5, NELL1, PKD2L2, KATNAL2, ADGB, ERLEC1, TM6SF1, ST7L, DRC7, MARCHF11, TMEM260, LRFN5, SLX4, DDIAS, BTBD3, IL31RA, CCDC175, TCFL5, CDS1, TTC12, ANXA5, ATG4C, STX16, PACRG, ZMYM6, COA7, SLC5A1, FSIP2, PDIA5, RGS3, SCUBE1, TNPO1, FAM161B, TDRD7, RNF32, SV2B, PTPN12, TRIM24, PASK, SLC25A28, PTS, SLF2, PLIN2, PPA2, TMPRSS11E, NFYA, DOCK2, JADE1, CFAP54, PTP4A2, NEDD9, GNPDA1, ABLIM3, MYO1H, VRK2, KCNRG, FAM184A, STK39, RAB30, IQCK, RAD54B, SPATA1, LRRIQ3, SLC25A40, NAALADL2, NMNAT1, KIF24, FSIP1, CFAP299, LUZP2, WDR31, SAP30, LEKR1, CCDC148, RBM45, PDE11A, EXD1, LACTB, BLM, PAFAH2, SPRYD7, NVL, PRP4K, MYBL1, TTC29, JAKMIP3, ZEB1, BROX, DLG5, CPNE4, ABCA3, ELF2, PRR14, SLC16A4, CDC20B, DNM3, UBE2U, SIL1, TMEM50A, CNMD, ZFAT, KANSL2, VTCN1, ATP8B3, MTTP, HECA, SEPTIN12, CTC1, FSD2, CNTN6, CACNG2, ICAM5, DNAJC24, CDC5L, ANKFN1, GIT2, SRSF11, RNF146, IGSF10, DYNC2H1, ELOVL2, THAP12, MAPRE2, BTBD16, TEX2, CFAP69, GTF2I, DNAH1, TMEM217, CRYL1, IGF1, SPATA16, SAP130, SRD5A1, FYTTD1, SOCS5, CTBS, BIN2, RAB13, KCNK2, ALK, ARMC2, PIK3R3, UPF1, GRIA4, CCDC60, CEP128, AXDND1, SLC6A4, SLC26A8, TMEM106B, USP48, WASL, SNRNP48, ADGRL2, TICRR, MGMT, MTIF2, NBAS, FAM178B, CLTB, XRRA1, ARL15, CCDC61, ASB3, ABHD17B, EFCAB5, CHTOP, POLD4, ZDHHC17, MRPS18A, ADAM2, BBOF1, NSL1, BPNT1, GALNT10, RNF17, MEI1, LGALS3, PARPBP, GALNT3, ATF6, THUMPD1, TMPRSS11A, SYNPR, BCL9, DNAI1, SPAG16, BBS2, CYLD, ABI1, KLHDC10, FAM227B, RDH11, CATSPERT, SREK1, NSMCE1, EPYC, UBR4, EPC1, ARNT2, PTCHD3, CEP126, HYDIN, SHQ1, GRM1, KCNK13, MGAT4D, ABCB4, KATNAL1, ELOA, PKHD1L1, CACNA1D, LCA5L, USP45, LRGUK, AASDHPPT, SMURF1, TCTN3, CCDC178, CIT, PANK1, RPGRIP1L, SMARCA2, USP12, LRRC63, SMAD5, AK3, USP54, PHTF1, DNAH8, LRIG2, MBD2, ARHGAP20, KAT6B, AK7, PTGFR, KREMEN1, PRORP, CCDC158, RADIL, FILIP1, SLC25A24, SPAG6, LCA5, WDFY2, COG2, PROS1, DNAJC13, SLC22A16, PLPP1, TLR4, CDC37L1, PECAM1, ZC3H12C, CFAP65, SLC24A5, METTL21A, ART3, MROH2A, DUSP14, SLC2A3, CFI, GAK, SLC9A9, LBR, ANO4, SPICE1, ATL1, VGLL4, PTPDC1, BCAT1, SMNDC1, CREBL2, ECI1, ZSWIM2, CFAP77, SLC40A1, TTC32, P4HA1, DOCK5, PLEKHM1, PLCL1, SNX19, STARD13, MTDH, TMPRSS11F, MIPEP

Column: 41467_2026_77781_MOESM5_ESM.xlsx-M8_Annotation-MyList; 41467_2026_77781_MOESM5_ESM.xlsx-M8_Annotation-Gene_Symbol
Genes (61): CNTRL, BUB3, UTP6, TOP1, SAE1, RUSC2, ZNRF2, MLLT10, NUP88, CHSY3, RALGPS2, YY1, EEA1, RAB28, DTL, MTF2, PTBP2, CNTLN, KIF18A, NBEA, NCOA5, CARF, CREBRF, SGPP1, SENP1, MYEF2, SYCP2, XPO6, GFPT1, USP47, NOVA1, UBR5, DPP8, KNL1, C2CD5, CCDC171, AKAP11, WDR62, ZC3H6, ACTL6A, ARID2, PPARD, CEP78, ZMYM5, RIC1, PPP4R4, DZIP3, PHF3, CWF19L2, RBM44, HECTD4, HACE1, CDK13, LEMD3, ADD3, GIN1, RAD54L, SETX, ABCA5, SPATS2, CEP63

Column: 41467_2026_77781_MOESM5_ESM.xlsx-M9_Annotation-MyList; 41467_2026_77781_MOESM5_ESM.xlsx-M9_Annotation-Gene_Symbol
Genes (139): PP2D1, SNTG1, NDRG3, KCNU1, ELOVL5, ATAD1, PAX5, PLCE1, RAB3IL1, PLAC8L1, TTC39B, PDE1A, FLACC1, BBX, TEX36, PRKCZ, CCDC192, FSCB, ABRA, ATXN7L1, FAM135B, CTNNA2, PRSS54, SPATA20, CCDC170, MYO5B, MMEL1, TMEM190, KCNIP4, LMNTD2, PLPPR1, DEUP1, GGN, ERICH6B, SRPK2, TNFRSF21, PLCZ1, RHOBTB1, EDIL3, CREM, TES, FHAD1, GALNTL5, ICA1, PAIP2B, DUSP10, ANGEL1, USP50, OPCML, CELF3, DCST1, PDILT, EPHB4, ETV1, CSNK2A2IP, PRKG1, FAM53C, NRDC, SSMEM1, CCDC91, SLC16A7, PHYHIPL, LYZL4, SCRN1, CIB4, CACHD1, LRP1B, TMC7, SEC24D, TMEM144, SPATA9, MEIS2, TBC1D21, DGAT2, ANK3, FAM221B, COL22A1, CCDC182, DCC, NEBL, FAM217A, ZBTB4, DNAH3, SMCO4, LMNB2, RFTN2, ARFGEF3, CACNA1A, CAGE1, PMFBP1, TNRC18, ZHX3, COL11A1, SPATA6L, FNDC3B, RAI14, TTLL7, DCST2, CATSPER3, CTNND2, ADAMTSL1, RIIAD1, REC8, PDCL2, RMDN2, JARID2, TNS3, SLC1A1, TTC39A, CNBD1, INPP4B, LRP8, CCDC27, TULP2, IQCM, PLCD4, KIFC3, POMGNT1, CLIP1, DNAJC5B, ACSBG2, TRIML1, CFAP58, KLHL10, ARHGAP15, ELAVL4, LCP1, DPF3, PHLPP1, AGBL3, MROH9, STAT4, CATSPER4, SEL1L2, FSHR, TSBP1, QRICH2, IZUMO1, TRPM3

Column: 41467_2026_77781_MOESM5_ESM.xlsx-M10_Annotation-MyList; 41467_2026_77781_MOESM5_ESM.xlsx-M10_Annotation-Gene_Symbol
Genes (132): AHI1, STON2, ATP10B, PTPRZ1, GRAMD1C, AP3B1, CPVL, NTRK2, SORCS3, NR2F2, TRPS1, NUP205, SMIM1, DLG2, USP42, FER1L5, UFSP2, PPP2R2C, SAMTOR, ASAP2, PHACTR1, HMCN1, ZAN, RASA2, ALDH1L2, PRKCQ, KLHL11, GOT1L1, PRIMPOL, DPYSL5, PLXNC1, SEMA4D, RGS9, ESR1, NKAIN2, SH3TC2, MTUS2, GADL1, RILPL2, RBKS, PPP1R9A, TTC16, MEGF9, ARID4B, TIMM44, SYT9, BBOX1, PRDM2, UST, RIOK1, IKZF2, NIPSNAP1, MOB1A, TRRAP, FOXN4, DISC1, MIER1, DGKH, FBXL17, RNF13, CSRNP3, CSGALNACT1, RASSF8, NAV3, DLL3, RNF220, TMEM150C, CDH10, AMPH, AKAP8L, ASTN1, WDFY4, FARS2, SLC25A20, KAT2B, WDR6, GPATCH2L, BANK1, SECISBP2L, TMC3, ZDHHC24, TOX3, EFEMP1, EXOC2, R3HCC1, RPTOR, RAI1, DNAH5, GABRA2, ARHGAP24, SFMBT2, ABHD13, MAN1A2, AASS, GRIP1, NEIL3, CLNK, ZDHHC20, TMEM168, PRPF39, MCPH1, ACBD3, RNF180, GAS2, RELCH, VPS13D, TMEM175, MYBL2, PCMTD2, ARHGAP17, FAM228B, SLC7A8, ANGPT1, ANAPC4, TMCC3, PPCS, RBMS1, DIPK1A, CNTNAP2, CNTN5, RGS5, PPP1R12B, SLC51A, LRRTM4, LARP4, KCNS3, ALDH9A1, PIGB, PIK3C2G, PDE4B, GRIA1, PLB1

Column: 41467_2026_77781_MOESM5_ESM.xlsx-M11_Annotation-MyList; 41467_2026_77781_MOESM5_ESM.xlsx-M11_Annotation-Gene_Symbol
Genes (141): ELAVL2, CHEK1, GOLGA2, KCNQ5, OLFML2B, LMNB1, MYO3B, PAICS, SLC24A2, UHMK1, USP8, ST8SIA1, AFG1L, AFTPH, SLC1A6, VPS53, RCAN2, DCLRE1C, CLVS1, GINS1, TFDP2, SNAP23, THBS4, NOL10, PDE6A, ARFIP1, IL20RB, R3HDM1, WDR41, CEP41, TAF4, KLHDC4, PDK1, TARBP1, KIRREL3, COL3A1, SLC35G2, MAGI1, ABI3BP, PLD5, SYCP2L, MAML2, CRPPA, SENP8, CNTN4, EPB41L4A, MTCL1, LRRC20, FARP1, PODXL2, ARHGAP26, MECR, FGD4, PBX1, NR3C2, TBCK, HIBCH, SNX9, JAK2, DTNBP1, CCSER1, ZFPM2, MAP2K5, ABRAXAS1, NIN, SAMD3, PRKD1, XIRP2, MTMR2, HMCN2, ECHDC2, ZSCAN18, TMEM230, TEX51, A2ML1, HMGN3, KIF26B, LRBA, SZT2, CDIPT, URI1, DIAPH3, OPRM1, KANK1, QSER1, PALLD, SMCHD1, FER1L6, PPIL3, GHR, UPF3B, MTRR, USH2A, PPHLN1, COL25A1, TMEM132D, PLCH1, LRRFIP2, EBF1, DST, NSRP1, ENOX1, ETS1, GPR85, CBLB, CCM2, FOCAD, NTN4, TCF4, GNA11, EPHA6, MMS22L, SLC22A23, RNF217, ARHGAP29, ABLIM1, WRN, HAUS6, TRPM1, STAG2, DYM, CNN3, FGD3, CMC1, ITK, SLC7A7, NWD1, LIMCH1, NUP107, ESYT2, SHISA9, LRRC7, ALCAM, EPS8, PCNX4, EIF5B, RANBP2, ZBTB20, NUTM1, CPNE8, SIDT1

Column: 41467_2026_77781_MOESM5_ESM.xlsx-M12_Annotation-MyList; 41467_2026_77781_MOESM5_ESM.xlsx-M12_Annotation-Gene_Symbol
Genes (263): LSM14B, AGPAT4, CYB5D2, ITGA6, GNA12, TOPORS, WHR1, METTL17, EIF2B4, BAG1, VEPH1, MED30, EPSTI1, ZFP36L1, CUL2, FAM120B, PTOV1, SDHAF3, ACOT13, CYB5R4, CTDP1, NCOR2, THBS3, GRB10, ATP6V1A, RNF139, RPH3A, TGFA, PKD1, CCDC68, AP1B1, MAML3, SERP2, MTX1, TIPARP, KLF6, BLCAP, FAM20A, MEST, SLC37A1, TTLL1, PRICKLE1, TRMT5, STAT5B, DSE, NPAS2, LAMA4, KLF11, CCDC9, SYNPO2, ATP2C2, BIN3, USPL1, CREB3, RO60, MARCKS, DLC1, FAM241B, ERGIC2, ADAMTS17, CDK6, OSGIN2, FER, ITPR3, DEPDC7, CYB561A3, SCN3A, GLRX2, ADGRD1, INPP1, GTSF1L, H2AZ2, PLEKHB1, ACAP1, NEDD1, ADGRG1, CUL9, CDC40, RBL2, ESPN, RFX3, MROH5, CALCOCO2, PEX5, WDR20, DDA1, GINS3, ISCA1, OXSM, CYP2R1, UTRN, STK35, ECRG4, FREM1, SCIN, SLIT1, SRRM3, SCML4, ERAP1, ASGR1, FRMD3, SINHCAF, POLR3C, FNDC4, USP46, RAPGEF5, AKR1D1, KBTBD3, ARAP1, ZSCAN12, ASB15, LNX1, INTS12, CCDC54, CCDC80, ZMYND15, OPN3, WDR37, RNF141, PTK7, KBTBD12, WHRN, ZFC3H1, MFSD12, MFAP3L, TBX1, FEM1B, PAH, CCDC121, RAB27B, TFR2, SULF1, SLC38A6, GSTK1, BPI, ABCG1, MAP2K2, SLC67A1, SGTA, PRMT9, PRKCE, IL7, CMIP, TESK1, DYRK1B, HEMK1, SART3, ALKBH3, TLN1, PLXNA4, IFRD1, METTL14, ANKUB1, RAD23B, G2E3, SARAF, SMAD1, FAM234B, JRKL, HINT3, EPS15L1, DKK3, RASGEF1B, CXCL16, TIPE1, MYH11, KIF5C, PRPF19, LMNTD1, DNAJC4, TLE4, SVIP, GABBR2, ADSS1, ASNS, TDP1, IGSF11, IZUMO2, PLEKHA1, KIF1C, SPART, VPS45, SMIM14, MOXD1, PPP1R3E, KAT8, CCNT1, CNN1, TNFAIP6, SYT16, ACTL7B, CACUL1, SRPRB, EPHB2, CDADC1, CAND2, RAB21, NFKBIB, SUCLA2, SCUBE3, CYTH2, IDI1, FUZ, TRMT2A, FAM8A1, MFSD6, ZBTB7C, WDR1, MAEL, NAA38, EDRF1, XPNPEP3, FHL2, TSHZ2, ATP6V1E2, SORBS3, PHF2, WTIP, CACNA2D2, ERICH2, TEX38, NUMA1, ARL4D, NSG1, HPCA, PKHD1, DYNLT3, CDS2, FRRS1L, KLHL20, STK32C, OXNAD1, STK32B, DIP2C, CNNM1, SLC38A7, ING1, KBTBD7, CPS1, CHRNB4, QARS1, MTPAP, IL13RA2, ATPAF1, CCDC126, IFT57, PITRM1, ITGA2B, TSSK2, SLC44A2, RGMB, GRID2, L3MBTL4, ZNHIT2, PDP1, LYSMD2, EAF1, PTPN11, NAF1, NUP210, SLC36A1, DHX36, SREK1IP1
